Paper: PMC10861470
Gene lists read by software from the paper's tables and supplementary files (Rummagene). Names were converted to human gene symbols, whatever the organism studied; row order is not kept.

Column: 41467_2024_45338_MOESM4_ESM.xlsx-PrimaryESF-Sample
Genes (8): C2, C3, C4A, C5, C6, CD1A, CD4, SLC25A5
